Source: Rummagene, which extracts columns of genes from supplementary tables. Genes are given as human symbols even where the study used another organism, and not in the table's order.

Genes (51): WDFY4, TET3, IKZF1, STAT4, MECP2, DRAM1, IRF8, TREX1, NCF2, DNASE1, BLK, ARID5B, PRKCB, FCGR2A, PTPN22, IKZF3, CDKN1B, CSK, IFIH1, PRDM1, PXK, UBE2L3, ELF1, TYK2, ATG5, IRF5, SLC15A4, AFF1, JAZF1, TNFAIP3, TNFSF4, XKR6, FCGR3A, ETS1, ITGAM, PTTG1, BLTP3A, CD80, IL10, LYN, BANK1, TMEM39A, CLEC16A, TNIP1, IRAK1, FCGR3B, RASGRP3, FCGR2B, TLR7, IL21, IRF7
Column: v1.xml-Table_1-Gene

Paper: PMC4274270
